Paper: PMC11564809 (part 3 of 3)
Source: Rummagene, which extracts columns of genes from supplementary tables. Genes are given as human symbols even where the study used another organism, and not in the table's order.

Column: 41467_2024_54000_MOESM9_ESM.xlsx-CDS-Unnamed_2
Genes (1369): TOPBP1 CCNA2 KCTD20 GATD1 HES4 UQCRFS1 NARS1 LDHB RRAGC SERBP1 TCP1 TGIF2 KIAA1958 AKIRIN2 TIGAR PRELID2 NAT9 BLOC1S2 KRI1 ATF5 CANT1 TMED3 ZNF768 UCK1 NAGA PSMD3 SUPT5H FAM168B YTHDF2 TOR1A GPKOW ZNF891 WDR45B MLEC H1-0 UBE2K UBAC2 SKA2 TMEM65 CIAO1 DDX42 USP22 KLHL27 TMEM203 RAD51AP1 RPL8 LRRC42 DAPK3 P4HB TRIM56 FSAF1 RRP1 PTTG1IP RAB1B CDC25A GTF2IRD1 WWC1 TXNRD1 PYCR2 GCLM RANBP1 CDCA8 DCTPP1 SNF8 ARPP19 CCT7 EZR LRRC59 NCBP2 FAM53C VAV1 MRPL34 SELENOF ALKBH5 ZMPSTE24 MXD4 DCAF8 NUB1 MDH2 PPA1 SRD5A3 STIP1 SSR3 RTF1 ERH EXO1 NPM3 SNRPA TTLL12 GDE1 SRSF4 RAPGEF6 GAS2L3 MED15 RPL35 KXD1 FLNA NFATC2IP RIF1 JAGN1 DBI SMC5 CCT6A CALM3 MTCH1 MIS18A FAM89A RNF220 HASPIN ZNF121 UBP1 TSPYL1 MAT2B NMT1 TCF3 CCNG1 OAZ1 ZWILCH MRPL51 TRMT5 STK11 PUM1 SAV1 PTPMT1 ITPRIPL2 EAF1 HNRNPAB CORO1C TKT SFXN3 PGP TRIM65 SNAPIN SWAP70 UQCC3 RRAGA MRPL55 RBX1 RALA ZNF829 SF3A1 VKORC1L1 LNPEP H2AC11 USP14 YWHAQ RPS5 IARS1 TNFAIP8 ANAPC11 TOMM5 TOMM20 TAF11 DFFB QRICH1 SIVA1 NKX2-5 SLC39A1 TIMM17A GTPBP3 CHEK2 SNX3 TRIP11 RILPL1 TLE3 BCL7A RNF149 RNF170 PDXK CSK TMUB1 VPS26A UCHL1 ACVR2B UQCRQ RGMA SHCBP1 DPP8 LAMTOR2 NSD2 BEX3 MCM2 RPS24 RNF14 NOAZFP KHDRBS1 CD46 HAUS3 GABPB2 PDIA4 RAB5A BCOR RBM42 HRK ARPC5L DVL1 PKN3 DNM2 HNRNPU PRKAR1A DPF2 CEBPG ADAR TUBA1B SON SLC48A1 CLPX EMC1 PPM1K PBK USP27X SYDE2 SEC61A1 SF3A3 TBCC ZNF8 DHX36 EDC3 EGLN2 TARS1 PRKAA2 ATL2 CCND2 PEX26 PFKP PVR JPT2 R3HDM2 RAD23A FLOT2 SFXN1 OTUD5 LIMA1 TNPO1 TAF8 GGPS1 YKT6 UBQLN4 ZSCAN29 HSDL1 ATP5MC3 RPS8 CDCA4 EXOSC8 ZFP82 RRM2 ZNF445 MFN2 FAM32A TIMM23 SIGMAR1 GATAD2A PTPN11 ZNF24 RPS11 HOXB9 HOXB7 SLC7A1 SIX4 S100A11 ANKRD9 CDC42SE1 PUS1 CCDC137 CSNK1G2 PTMS BOD1 GINS1 RIOK1 RNF126 DOHH GTPBP4 GPATCH4 CRTC2 ILF3 AKT2 MACROH2A2 SNW1 KATNB1 CCT5 FTL POLR2D CTNNA1 PAAF1 ZNF770 PSMB6 MANBAL SPINDOC ZNF783 ARL8A FLVCR1 SGSM3 ANKRD28 FXR1 ZNF282 YRDC CNIH4 ZNF76 HNRNPA2B1 NASP RPL27 ZNF664 UTP4 CALM2 SRPK1 LUC7L3 RBMX ANKLE2 UBE2Q1 ATN1 H3-3B ZNF207 SRRM2 ID4 NONO DYNLL1 DSG2 UBALD2 NXPE3 ZC3H10 EIF3A SERPINH1 SEM1 CBX1 GLUL KDELR2 CCT4 DAP3 RASSF1 SNRPF GMCL1 OSBPL2 PGAM5 XRCC3 CUEDC2 YY1 TMEM123 ASNSD1 BLTP3A CDC42SE2 SSH1 AP3S2 RLIM PIK3C2B DR1 IER5 CYSTM1 WDR82 CCDC28A AMD1 DYRK3 ZFP30 ADPRS PAIP2 SCD MRTO4 C14orf132 SMARCD2 FEN1 SNAPC3 HEG1 VIM ZNF503 DDX50 MARS1 SASH1 PNMA2 EDARADD FARSA PITPNB AURKAIP1 RBPJ TOR1B ISOC2 SAMD5 TFDP1 PTPN3 TMEM126B GRHPR CMTM4 MRPS26 PIM3 ADAM17 CYB5R4 CACUL1 RPP25L MRPL14 MRPL12 HSPA9 TRIR CHCHD2 NELFB APMAP ARPC2 PPIF BLMH SLC67A2 IER2 FMC1 CAV2 HSPD1 CKB RAMAC HNRNPA1 PDP2 FBXL3 ZRANB2 BPNT2 UBE2E1 STMN1 TSPAN17 TMBIM6 H6PD STT3A RPS19BP1 TNPO2 CNBP CCDC85B E2F1 GNAI3 NGRN SMARCA5 ADAMTS1 CAB39 WDR55 NOL7 CHTF8 IRF2BP1 ADPGK PPCS TRIP13 ZNF687 GGA2 DPM2 JARID2 SPRING1 UBE2G2 RBM38 NFIB SDE2 TM2D3 RGS16 SETD3 GART ANP32A MDFIC FAM89B MTF1 MZT2A CDC123 MCM4 KBTBD6 TSLIG2 PTPA POMGNT1 LANCL1 ATP6V1F CAP1 NUMB TMED10 FOXJ3 PPP3R1 ANKRD40 CMAS UGDH RAC3 RAC1 ATP1A1 RFC3 DFFA ARPC1B DUSP1 FUBP3 OGA TSC22D1 NUP43 PCBP2 DMKN CCT3 TBCB LCOR HARS1 TUBB2B XPR1 C19orf47 UBL4A MTHFD2 TAF13 CDC42 PLP2 SHISA2 MRPL38 NTMT1 HNRNPH2 E2F4 SUGT1 CYREN JAKMIP2 MED4 NFATC3 ENO1 MED10 RANGAP1 PACC1 SVBP TM9SF3 FAM20B HDAC3 XPO1 ZNF576 SMIM15 C1orf35 ATG101 PHF23 PDHB SMURF2 MYH9 EIF2S3 NUMBL CD2AP HOXA9 NDRG1 RNF152 MTFR1L CSNK1E CNKSR3 MAPRE1 SLU7 HSPA14 SEPTIN2 ARPC5 SLC1A5 SHMT2 MRPL22 LMNB1 SDHAF1 MAP7D1 TELO2 PPP4R3A SAMD8 TFAM TTC19 DGKE HOXD13 TRAM1 ANP32E KIF5B MAT2A H2AJ FAM199X ARV1 RAD54L2 KCTD12 FBXO45 RBBP7 LUC7L2 TSLIG3A BRK1 KAT6A DBNDD2 MTG2 CDV3 HAX1 CBX4 SSRP1 ALDH1B1 AHCYL1 ZNF146 ADCY6 POLD2 WDR4 GTF3C4 ZBTB44 HMGB2 CBX6 UBXN1 TRIAP1 RBM18 MRPS33 TRAPPC13 SMG5 WAC AGAP3 PNMA1 ZC3H8 HSBP1 PSMD14 ASNS STARD3NL LRRC58 GORASP2 SPAG9 SP9 DCAF7 SREBF2 RTF2 VPS4A ZKSCAN1 RAB35 ISOC1 CD55 DNAJA2 NUDC ARMC1 B4GAT1 ATP6V0E1 PARP8 RPP14 TRIM11 ALDOA GPN1 BUB3 NT5DC2 CALR UNC119B C1QBP AGO4 RPL11 SNAP47 RNF150 PHGDH HINFP NHLRC2 SAFB TWSG1 ARHGDIA GOLGA3 PITX1 WLS VEGFA EIF1AD RAB21 HNRNPD ACTR3 NAA15 IBA57 RRP9 FEM1A CCNI NKAPD1 TSC22D3 DRG1 BAX EIF5 NSMF UBB ACBD5 IFT27 CERS2 BAZ1A SSNA1 FAM177A1 SRSF1 STC2 SLC25A37 PABPC4 RPL18 SEC63 FASN WDR6 RPA2 GATAD1 SAR1A FBXL14 CAMTA1 STX16 RRM1 USP5 SZRD1 ISG20L2 CHMP4B UTP23 HSPA4L PDZD8 GFPT1 GALNT11 BCCIP C22orf39 LSM1 GRK2 TFRC SSU72 LAMTOR5 PEBP1 DCTD ERCC6L2 HIRA TAX1BP1 COA7 ZNF773 EI24 ZNF428 SERINC1 TPI1 ARCN1 SLC26A2 IRGQ PICALM SLC25A3 COX5A MOB1A FAAP24 RNF40 SCAMP1 PURB SRP9 DDI2 AEN CYB5B INIP CADM1 POP7 CHAF1A UBE2J2 SNRNP70 ARK2N DNAJC9 MTF2 BLZF1 CHTOP TIMM8B FUS TLE5 MSH6 DDIT4 MTFMT TMA7 PFDN2 UFC1 NSUN2 BSG ATF3 NCAPG2 PITHD1 PM20D2 SNIP1 DHX15 LZIC HIPK2 KRAS TMEM259 RWDD2A LARP1 PPIL1 PRMT1 KPNB1 KHDC4 PMVK BAP1 BMP7 GDI1 TSPAN3 ILKAP TLCD5 XPO7 POFUT1 CLN6 ZNHIT6 PHLDA3 ALYREF BTBD1 STARD7 TMEM263 GPR157 ZNF566 MTPN RNF4 HSP90AB1 THOC3 INSIG1 IRS2 SMS CRKL SLC30A5 ENOPH1 CEP97 SLC7A2 CCNY SLC35F1 EMC4 NUDT19 NUP153 EID1 TMEM43 RTN4 GTPBP1 RPIA DDX21 ITM2C EXOSC2 IRF2BP2 ALKBH4 CPSF4 POLR1D GSR DNM1L LRRC47 EXOSC4 ABRACL KCTD10 ZNF543 HDAC2 MYO6 CC2D1B ASCC2 CKS1B MRPL46 ARF1 NAXE PCGF6 CDKN1B GLA NIPSNAP2 HDGF RNF115 FAM120A PAFAH1B2 MIDN SPR HSPA4 NDUFA8 XRCC6 PINK1 MARCKS KEAP1 MAZ DAZAP1 SMIM12 RSL24D1 MCRIP2 CIAO2B COX6B1 SOWAHC SNRNP27 HINT3 TMEM109 ASB8 MZT2B CIB1 EED NAA20 TMEM222 GLO1 CBX5 ANAPC16 GTPBP10 PRPF6 UXT SGCE ATXN7L3 MTA2 LRP1 RAB5IF CDCA7 PERP PIK3C2A NFIC WASF1 BCL2L12 CDC34 RNF166 ATPAF1 SNRPB2 GNB1 RSRC2 HOOK3 TBC1D13 ZNF607 PHB2 OTUD7B MCM3 GLOD4 MAP4 CCDC43 POLR3K BCDIN3D MTRFR CLTB PRELID3B BIRC5 ILF2 PABPN1 CENPK HNRNPA0 HDAC1 MESD EIF4EBP1 HECA PDCD4 FOXC1 NFIA RAB14 GTPBP2 PPP1CC COA6 RPS27L S100PBP ACTR6 UCHL5 KDM5C ACAT2 PRKRIP1 MORF4L2 NUDT1 CBY1 PTMA FAM3C STRN4 TRPC4AP ADSS2 IRAK1 ING1 CNOT6 SPINT2 HSP90B1 JTB PSMA2 GABARAPL2 ZMYND19 ARF6 IQCB1 KIFBP RPE RPL28 RAD51C CSTF3 NUP210 EIF3J SCML1 PLCG1 AASDHPPT PLA2G12A SMARCC1 HNRNPK SLC25A15 RBM12 TOP2A RMND5A NUCKS1 GET3 NDUFS6 TRIM8 CELF1 THRAP3 ARL3 IL6ST MPST MED26 API5 CRCP SBNO1 RAB5C PSMA4 ZBTB37 FAM241A CLINT1 PRPF40A MCM7 RRP1B SRSF11 GABARAP PSMG4 RAD21 TSR3 TOMM34 RBM7 RHEB DDA1 FUBP1 MRFAP1 RAB33B LSM7 DNTTIP2 TNFRSF10B MTHFD1 ALKBH2 FOXD1 MRPS2 SOX4 SRRT NUP62 ELOB TMEM167A LSM14B BASP1 ZNF711 RPL36 PDIA6 S100A13 EMC8 SRP19 RFC2 PIN1 OCIAD1 TCERG1 EIF5A2 SNTB2 RAB7A GADD45GIP1 RAB18 ARMH3 NDUFB2 UNC50 VHL BLOC1S5 ATP5PD PNKD SAT1 TIMM13 ERLIN2 VPS45 CSDE1 DCAF16 EIF3G ATP5PF ELOA MED29 TUBB4B MRPL27 PSAT1 CMC2 PCNP SNRPB DTX3L TAF7 DGUOK RNPS1 NME3 SFPQ GMNN ARID3A MAD2L1 METTL16 FOXM1 ENAH KDSR DESI1 THG1L FOXO3 DNAJC7 TXLNG INTS10 ZBTB8A SLC35E1 AHSA1 YME1L1 MAPKAPK2 MKRN1 SLC35F5 NR2F6 PSMD2 MGST1 KIF18B PRPF38A ANP32B TWF2 PSMD12 EIF2AK1 ZNF160 HLTF NPTX1 DDHD2 GTF3C6 SNRPD2 VAPB BCAS2 FKBP4 RPL30 CCT8 MED28 GRK3 LAMTOR4 CD164 PEA15 ICE2 POLR1C LAMTOR1 RAD1 NDUFAF2 SFXN4 RAD23B COX14 ZNF558 SLC20A1 PSAP CKS2 DHX33 PSMC5 SPCS2 CLPTM1L DCP2 ENSA SAE1 EIF4H U2AF2 HNRNPF MID1IP1 SFT2D2 PTRH2 CDC7 PTGES3 MRPL4 EEF2 NOP56 H2AX SMAD5 TPX2 DDX23 PTPN14 POLR1G ZNF749 DAP ARF3 RPS29 STK40 EDC4 MCM8 TES HEBP2 SRSF8 NCKAP1 PIGM MRPS34 PPP1R21 MAGEF1 TEAD4 CACYBP KIF22 EIF4E SOCS4 RPF1 PRKAR2A PISD PAF1 DNAJA1 MAGOH WDR76 PYURF KCTD13 SLC38A1 UQCRH NRARP SH3GLB1 CMPK1 RAB40B SNX27 TOMM70 COX5B BNIP2 CSTB TGFBR1 DNAJB1 NIPAL3 DDX3X PABIR2 PIGC PDCD2L PAGR1 SMIM26 CDK9 NDUFS2 UBAP2L PAG1 SENP3 SF3B3 TMED9 TEX264 GNA11 UBE2A EXOSC6 SLC35A4 TMED4 GPN3 WRAP73 COPS6 ZNF551 UBE2V2 ITGB1BP1 CNOT4 SRSF9 CDT1 MKLN1 GTF2A2 POLR3D ACIN1 ATG14 CPSF7 SEPHS2 PARL HDIP1 MRPS21 NAAA ATF4 MEPCE UBE2M PPP4R3B CDCA5 PPM1B SNAP29 AKAP1 RPRD2 PPP4C FJX1 GPBP1L1 OXLD1 RBSN NUP50 RAI1 SMCO4 ZNF414 BRI3BP RETREG3 PPP2R2A TIMM44 PMAIP1 SDF2L1 NCAPD2 B4GALT2 TMOD3 TSR1 ANXA5 RECQL4 PARP1 AUP1 KIAA1191 AFAP1L1 SF1 CTPS1 L2HGDH RACK1 GTF2H3 STOML2 RIC8A NUBP2 ZNF136 KLHL11 TMPO BUD23 DNPH1 UHRF1 EIF3I PHF5A SEPTIN3 NOSIP PPP1R14B BRIX1 ZFP36L2 MEGF9 GTSE1 GSK3A TMEM214 AIP CLIC4 UPF3B CALU ARLN NIBAN2 LMNB2 PHAX RPL35A MAN2A2 PKM HNRNPDL KPNA4 DESI2 SCARB2 ADISSP RPL5 FCF1 JUN LMO4 DDX47 CSNK1D SLIT2 GPBP1 VCP GRB2 FLAD1 SP1 IDI1 KNOP1 KCTD5 WDR20 DEK UBE2I TRUB2 NIPSNAP1 ATAD1 FEZ2 RCC1 MCL1 CDK1 DHX9 GNB2 YDJC ZFAND3 GAR1 HNRNPH3 POU3F3 MRRF NCBP3 ZNF703 MARCKSL1 CFL2 SENP2 FDXR MAP2K7 PRPF38B RAB1A TRAPPC3 NUDT2 TIMM10B RNF216 TRA2A HOXA10 CEP55 UBE3C PPP1CA PELP1 RMI2 CGGBP1 NOP2 SEC61G TRMT112 EIF3B KIAA0930 SLCO5A1 SLBP SRP72 ABL2 SUPT16H NDUFB7 ATAD3A ABLIM1 PLEKHA1 AAGAB CTXN1 USP1 GUCD1 PPAN ZDHHC16 TCFL5 SLC37A3 CENPX FOXK1 MLLT1 SMIM7 RBM10 AUNIP PAPOLA FBXW2 NRAS H2AZ1 PPP2CB PDIA3 ARHGAP12 VBP1 CEP250 POMP SPTSSA BTBD6 TAF1D UQCC5 SELENOS TBL1X COX6A1 RNF167 SUGP2 ILRUN

Column: 41467_2024_54000_MOESM9_ESM.xlsx-3UTR-Unnamed_2
Genes (1357): TKT ZNF768 SDE2 NUMBL FAM53C GNB1 GLUL ZNF576 ILKAP PBK DSG2 ARPC5 RBSN TLE5 SRSF9 CAP1 ARLN RNF149 MTRFR MZT2B PPIL1 SLCO5A1 SMIM15 PYCR2 CORO1C RPE UPF3B EIF3I CENPK RAB5A MRPS26 SF3A1 SNIP1 ZBTB44 DCAF16 FBXL3 MAP4 GDE1 TRIM8 PDIA3 HEBP2 COX14 SSH1 PTGES3 JPT2 ARMH3 SPINT2 MCRIP2 HNRNPK H2AZ1 CALM2 NUDT19 ENSA BCDIN3D DAPK3 PNMA2 TM9SF3 ZNF428 UQCC3 NDUFS2 RNF216 EIF4EBP1 P4HB WDR82 DCAF8 MTF2 ZNF770 HAX1 TMEM259 USP1 MRPL46 AIP FOXM1 MRPL4 PPA1 AGAP3 IER2 INIP PITX1 TRUB2 CDCA7 IRAK1 PDCD4 ARL3 ALYREF ZNF687 SNAPIN PLEKHA1 NDUFB7 PICALM BLZF1 ARPC2 ATF3 TRIP11 RTF2 GTPBP1 CYSTM1 SAMD5 RPIA PSMD14 H2AC11 RFC3 HOXA9 HIRA CNOT6 RGS16 TIMM44 GTF2IRD1 THRAP3 AKIRIN2 SPCS2 RAPGEF6 TMED3 RPL5 SRRT USP22 BTBD6 FEN1 UTP23 POFUT1 CSTB SNAPC3 SLC38A1 SON RBM12 JARID2 TRMT112 ITPRIPL2 MAGEF1 GABARAP NCBP3 NRARP PIK3C2B GNAI3 RTF1 WDR45B SAFB SMIM26 SLC20A1 UBALD2 FBXO45 CDCA4 ZFAND3 TMOD3 BOD1 ZNF160 SCML1 NAAA RPS8 B4GALT2 NOP56 SIX4 CD46 RGMA ZWILCH SRSF4 SLC35F1 UBE2M STRN4 EIF4E TMEM203 PTMS ARL8A POLR1C GTPBP4 PPP4R3B CSK WDR4 SERINC1 RNF115 CDC123 TRPC4AP CCT6A DDX23 MCL1 COX5B WLS CHAF1A BCCIP PEA15 MAT2B CELF1 PDIA4 MTPN CNBP RAD23B RRP9 MAP7D1 MED4 EXO1 ILRUN ZRANB2 TIMM23 TSC22D1 RAD51AP1 NFATC2IP ACTR3 ZMYND19 IFT27 SAE1 RANBP1 SLU7 PAG1 HINT3 RPS27L PSMD12 DCAF7 ADPRS BAP1 NXPE3 HNRNPU PGAM5 TTLL12 IER5 SRSF11 TPI1 RPS29 NUCKS1 ATP5MC3 KCTD20 LSM14B HOXA10 AP3S2 UNC119B ZNF891 PAF1 THOC3 MESD BUB3 HNRNPH3 PPM1K C1QBP NUDT1 RRP1 TMED9 CALU TMEM126B NCBP2 PM20D2 RNF14 GINS1 RBM38 UBP1 ACAT2 RAMAC ZNF503 RAB1B TSR3 MEGF9 CTPS1 ZC3H8 ICE2 OSBPL2 RAC1 PTPA ADAM17 RECQL4 PUM1 CCND2 PAPOLA LIMA1 CUEDC2 ZMPSTE24 PLA2G12A NRAS DNM1L EXOSC6 SRP72 DDA1 TAF1D OTUD5 TRAPPC3 PLCG1 CAMTA1 MRPS21 SMAD5 SMIM12 RASSF1 MACROH2A2 BRIX1 SERPINH1 SELENOF NSD2 RNF40 CGGBP1 PRMT1 WDR55 RBM7 GMNN PKM R3HDM2 COX5A LNPEP ATF4 MAT2A HDGF MCM4 ENOPH1 PNMA1 LAMTOR2 CPSF7 DBNDD2 ZBTB37 SF3A3 HNRNPDL NAXE POP7 KPNB1 MAD2L1 IRGQ FOXD1 ZNF76 CSNK1E PFKP TMBIM6 FAM168B SEC61G RPP25L KCTD13 FLNA UCHL5 RAD51C SELENOS PPP2CB GCLM SRSF8 MCM3 TES RRP1B ATP6V0E1 AGO4 SSR3 OCIAD1 SUPT5H KRAS NUDT2 TMPO SBNO1 PPM1B PPP1CA SEPHS2 RNF150 RSRC2 RPF1 CAV2 CEP97 PISD KDELR2 LUC7L3 HRK HNRNPF DHX15 NIPAL3 PACC1 NMT1 BLMH TMED10 SLC1A5 NFIC SRP9 CKB TMEM214 TSC22D3 KEAP1 YME1L1 MED15 NPM3 HSPA4 CDCA8 ISOC2 SNRPA USP5 PCGF6 TBC1D13 FAM177A1 HIPK2 MTF1 NASP ARPP19 RPS19BP1 API5 HEG1 ANP32E VAPB CCDC137 AKT2 DDX3X ERCC6L2 ADISSP FDXR HDAC3 PTRH2 CHTOP B4GAT1 SNW1 SKA2 CCT8 ARID3A UBL4A POMP POLR2D ATF5 ANAPC16 ZC3H10 CCNG1 UBAC2 RMND5A DDI2 LMNB2 HOOK3 CSNK1G2 TFRC PHF23 TCERG1 SFXN4 KIF5B DHX33 RNF126 MARCKS PAFAH1B2 GRB2 ATP5PF NAT9 LANCL1 BAZ1A RPL30 SMG5 ANKLE2 FAM32A ASB8 CIB1 BPNT2 USP27X VHL PDP2 SMARCD2 TMEM65 CDC34 NPTX1 TUBA1B HNRNPAB ELOB LUC7L2 TWF2 MIDN KIF18B SLC25A37 FMC1 ZNF829 DCTD OTUD7B TTC19 VKORC1L1 PSMD3 HSPA4L RIOK1 YRDC MTG2 DEK SREBF2 FUBP1 PTPN11 TRAM1 GPATCH4 MDH2 IQCB1 RPP14 TM2D3 ISG20L2 ZSCAN29 CSNK1D ZFP36L2 SZRD1 DNM2 USP14 HINFP PRKRIP1 RAB5C UTP4 KLHL11 COX6A1 SNF8 KNOP1 DMKN MGST1 MARCKSL1 AUP1 SDF2L1 ILF3 CLTB FEM1A SFXN1 NUP43 TAF11 DDX21 ACTR6 TRIM65 RNF170 GOLGA3 FAAP24 UBQLN4 PINK1 TXLNG FAM199X SAT1 LZIC EAF1 IARS1 PRELID3B EEF2 PTPN14 METTL16 TRIAP1 DUSP1 MID1IP1 SUPT16H FLVCR1 XPO7 SNX3 MYH9 H1-0 MRPL12 MAZ ENO1 CKS2 FEZ2 TMED4 DCP2 PITPNB MED10 SNAP29 CTNNA1 OGA FXR1 SPINDOC CIAO1 TOMM70 MLEC TGFBR1 SDHAF1 EIF4H WWC1 ZNF207 INTS10 RPL27 SIGMAR1 PSMB6 HDAC2 HSPD1 MAPKAPK2 RAD23A FAM89A S100A13 AURKAIP1 SFPQ CDC42SE1 H6PD MRTO4 ASNSD1 PAGR1 NFIB MTHFD1 SFT2D2 STT3A KXD1 ZFP30 TMEM222 MLLT1 DHX9 PYURF CDC42 LSM1 KRI1 INSIG1 RNPS1 KIAA1191 ARHGDIA AMD1 MKLN1 BCOR TGIF2 PTPN3 PSMC5 EI24 CEBPG OXLD1 RAC3 TMEM167A L2HGDH RFC2 FOXK1 PPP4C EIF3A SLC7A2 ATAD1 CHCHD2 DPM2 NGRN ARMC1 GALNT11 TOMM34 MOB1A ARF6 LRRC59 PRPF6 SENP2 LRP1 ZBTB8A E2F1 TSLIG3A GNB2 YWHAQ GGPS1 NHLRC2 ABLIM1 FKBP4 CEP55 CDCA5 DNAJC7 PAIP2 SP1 EMC4 ZNF543 LCOR PRKAA2 DRG1 TNFRSF10B ZNF121 TOP2A MED29 CCT5 NSUN2 ABL2 PERP LDHB UQCRH SAV1 DNAJA2 NARS1 MTCH1 EMC8 FTL ATP1A1 PPP3R1 LSM7 S100PBP HSPA9 IDI1 CEP250 DDX42 CALR DAP UBE3C CD55 GTF2A2 FLOT2 CSDE1 CCDC43 CBX4 POLR1G EIF2AK1 RNF152 NOP2 TIMM13 RAB5IF SRRM2 BAX TOMM20 PSMG4 STX16 SPRING1 EXOSC8 AAGAB RAB18 DAZAP1 RILPL1 ZNF282 UCHL1 DFFA NUB1 SMURF2 ASCC2 ILF2 WAC SLC25A3 FUBP3 CHTF8 RACK1 MRPL22 PPP4R3A TAX1BP1 NOSIP CRKL HECA CDC7 SNTB2 CBY1 AKAP1 GABARAPL2 PNKD TAF13 PSMA2 PMVK TRIM56 SLC25A15 TOR1B SOX4 PMAIP1 RANGAP1 KATNB1 SRP19 PRELID2 KIF22 RPL35 HNRNPH2 COPS6 STK40 WASF1 PPCS ARK2N MSH6 STOML2 PPIF NUP62 TMEM123 GAR1 DBI MCM8 ZKSCAN1 VBP1 CERS2 GUCD1 CDK9 CLN6 SLC30A5 AHCYL1 KPNA4 TOMM5 GTF3C6 DESI2 ATG101 CCNA2 ZNF773 SWAP70 SNX27 BIRC5 POLD2 DDIT4 GSR NONO ABRACL SENP3 ARHGAP12 PABPN1 PUS1 ATN1 NT5DC2 RBM42 TLCD5 EZR TFAM FJX1 TIMM17A PARP1 SLC35A4 TMUB1 STIP1 DNAJC9 CCDC85B SSNA1 VPS4A DHX36 RBMX PPP1R14B CDKN1B HAUS3 TBCB GTPBP10 STMN1 RTN4 E2F4 LAMTOR4 UBE2J2 ZNF783 EIF5A2 YKT6 MRPL34 EIF5 SHMT2 GTF3C4 NDUFS6 EGLN2 BCAS2 RSL24D1 GET3 PPP1CC CLPX VAV1 NIPSNAP1 POLR1D PRKAR2A OAZ1 TPX2 GATD1 ADSS2 FAM241A PDIA6 CADM1 SPAG9 DOHH PARL HES4 SPTSSA DNPH1 SPR IBA57 SUGT1 BUD23 NUP153 CCT7 MRPS2 NKX2-5 ATG14 GLOD4 RLIM UBE2E1 RIC8A TIMM10B PEX26 DGKE ZNF607 PSAT1 NDUFB2 TAF7 SNRNP27 MEPCE PVR GAS2L3 ACBD5 EDC3 SETD3 PABPC4 THG1L EXOSC2 BEX3 CDT1 RPA2 GPBP1L1 SNRNP70 HMGB2 GRHPR DDX50 AASDHPPT TOR1A KDSR RPRD2 RNF220 PDXK HLTF SLC48A1 RPS11 DGUOK C14orf132 AHSA1 PIN1 RPS5 BCL2L12 FBXW2 SMC5 RRAGC TNPO2 CCNI PLP2 S100A11 DNAJA1 SF3B3 ERLIN2 LRRC47 BMP7 HDAC1 PTTG1IP NKAPD1 MANBAL EMC1 CLINT1 CCT4 CPSF4 FLAD1 POLR3K LAMTOR1 PFDN2 RPL18 ANAPC11 NUBP2 NCAPD2 UQCRQ IRF2BP1 PITHD1 BASP1 ID4 CAB39 HNRNPA1 YY1 HDIP1 ZNF8 SEC63 RNF4 RBPJ CANT1 CRTC2 TELO2 NR2F6 ATP6V1F TRAPPC13 MZT2A HNRNPD PHF5A DYRK3 RBBP7 NUP50 TNFAIP8 CDC42SE2 RPS24 TBCC MDFIC KCTD10 FUS TRMT5 KLHL27 ARPC5L SMARCC1 GART RMI2 RNF166 MTFR1L SLC7A1 CCDC28A ERH ING1 UBE2G2 LAMTOR5 NUDC MAGOH RRAGA PSMD2 MARS1 KBTBD6 ADAMTS1 PIGC IRS2 PPP2R2A PHB2 UBAP2L ITGB1BP1 GFPT1 RPL35A TARS1 FASN DPP8 TWSG1 UQCRFS1 SNRPB2 ZNF749 KIAA1958 PTMA ALKBH4 DVL1 SLC39A1 COX6B1 CMTM4 SERBP1 NELFB SH3GLB1 RAB1A ITM2C CMC2 TEX264 TCP1 CD2AP GDI1 YTHDF2 QRICH1 HNRNPA0 CYB5B TRIP13 CD164 UBE2I PIGM MAPRE1 ZNF551 SLC67A2 FOXO3 CALM3 MRRF NFIA RRM2 SCD BNIP2 PRPF38A SFXN3 MKRN1 MIS18A FAM120A ANKRD28 WRAP73 TRIR HARS1 CACYBP DNTTIP2 STARD3NL KHDRBS1 ARF1 CDC25A CC2D1B GPN3 BSG GABPB2 CNOT4 GTPBP3 UBE2A CKS1B PDCD2L UFC1 CRCP GATAD2A CYB5R4 SLIT2 SLBP MRPL55 EXOSC4 ASNS SNRPD2 ZNF664 ALKBH5 RBM10 RPL36 CCNY MRPL38 MRPS33 EDARADD KIAA0930 CACUL1 SIVA1 TXNRD1 UCK1 SYDE2 SUGP2 RETREG3 RBM18 TMEM263 LMO4 PKN3 PELP1 BLTP3A PHGDH NIBAN2 PURB H2AJ MCM2 CTXN1 TSR1 SLC35E1 ZNHIT6 COA7 JAKMIP2 CENPX UBB UBE2K ZNF445 BRI3BP DPF2 MCM7 PRPF38B XPR1 GRK3 ANP32A RWDD2A NOL7 YDJC HSDL1 CIAO2B ADPGK ZNF711 NDUFA8 MORF4L2 RBX1 ZNF566 TAF8 TFDP1 XPO1 SEPTIN3 VPS45 XRCC3 UBE2V2 ADAR NME3 GTF2H3 CHEK2 SLC37A3 PRKAR1A RAB40B CMPK1 ATXN7L3 ARV1 DDHD2 SGCE NAA20 UNC50 HSP90B1 ALDH1B1 PIK3C2A FAM20B SLC35F5 ISOC1 SRD5A3 RAD21 ANKRD9 DNAJB1 DYNLL1 PEBP1 CHMP4B SGSM3 CLIC4 MTFMT TSPAN17 ZDHHC16 SMARCA5 RPL28 LMNB1 ACVR2B PIM3 DTX3L NDRG1 CLPTM1L TEAD4 RAI1 DCTPP1 ELOA SAMD8 POMGNT1 RCC1 GGA2 TNPO1 NUP210 GPN1 NCKAP1 CBX5 UGDH DFFB POLR3D UBXN1 FOXC1 JUN CBX6 CCT3 RAB33B GPBP1 MAN2A2 AFAP1L1 GPKOW NOAZFP TOPBP1 GATAD1 NFATC3 UHRF1 CBX1 ATPAF1 BLOC1S2 NCAPG2 TSLIG2 SCAMP1 SRSF1 TBL1X FBXL14 TIMM8B SMIM7 NAA15 ALDOA UXT HNRNPA2B1 FOXJ3 WDR76 HOXB7 C19orf47 SP9 GNA11 HSPA14 KCTD5 PCBP2 TSPAN3 SHISA2 NIPSNAP2 PDZD8 CDK1 MRFAP1 EIF2S3 U2AF2 PHAX KIFBP APMAP SMCO4 PRPF40A MTA2 ADCY6 DDX47 EIF3G ANXA5 MRPL27 VEGFA BLOC1S5 HOXB9 CDV3 ARPC1B COA6 PSMA4 HSP90AB1 PPP1R21 IRF2BP2 FARSA PABIR2 PHLDA3 GTPBP2 GTSE1 CSTF3 C1orf35 ATP5PD DR1 NAGA PPAN EID1 C22orf39 MFN2 SEPTIN2 TIGAR SLC26A2 GORASP2 ZNF146 FSAF1 PCNP SEC61A1 RPL8 STARD7 BRK1 GPR157 RAD54L2 ZNF136 MED28 RHEB ZNF24 FCF1 CYREN GADD45GIP1 JTB EIF3B GMCL1 CNIH4 ZNF703 SHCBP1 MXD4 HASPIN RIF1 TSPYL1 LARP1 VCP RNF167 NSMF SASH1 FAM89B DESI1 CFL2 RAB35 ZNF558 TMEM43 MRPL14 VIM MYO6 SMS FAM3C NDUFAF2 UBE2Q1 KAT6A ATAD3A POU3F3 MTHFD2 TMA7 TCFL5 STC2 EIF3J SSRP1 TUBB2B MAP2K7 XRCC6 SVBP SAR1A SCARB2 SNAP47 WDR6 SOCS4 MRPS34 JAGN1 MRPL51 TLE3 RAD1 MED26 TCF3 EED LRRC58 SF1 SRPK1 LRRC42 KHDC4 ATL2 ACIN1 RAB7A PTPMT1 ZNF414 GLO1 BTBD1 ANKRD40 ZFP82 MPST DAP3 RAB21 ARCN1 AEN TRIM11 PDHB EDC4 GSK3A SSU72 PSAP CNKSR3 RAB14 AUNIP NUMB CMAS KCTD12 TRA2A ENAH RPL11 H2AX PAAF1 BCL7A TUBB4B PGP SOWAHC KDM5C IL6ST VPS26A TMEM109 HOXD13 EIF1AD ANP32B SNRPB STK11 RRM1 RALA

Column: 41467_2024_54000_MOESM10_ESM.xlsx-m6A-Unnamed_7
Genes (349): EIF4G1 NRP1 RNF166 CDV3 UCK1 PHF13 SNU13 PPAN NUFIP2 BBC3 SRP19 RRP1 LYSMD3 H2AZ2 ADAR AIRIM FRAT2 NCOR2 ZNF503 TRUB2 ATXN7L3B ELAVL1 DBI C19orf81 RPL22 BOD1 PDXK ARPC5L POP7 UBE2J2 RBM47 EIF3F POLR1D PRKRIP1 SOX4 PPP2R2A ZWINT CEBPG ZNF768 CC2D1B ZNF282 LMTK2 ATF3 ADPGK SEPTIN2 CALM3 TSC22D3 PKM MRFAP1 GNB1 TMED9 GPATCH4 LUC7L2 TMEM250 B4GALT4 NR2F6 ZNF507 NUCLEOLIN PABPN1 SNRNP48 NCBP2 MAZ EIF4EBP1 TFAM UBE3C TBCB DDIT4 HOXB7 IER5 OAZ1 ZFP36L2 ITPKC RECQL4 TTC19 RNF19B HES4 HOXC9 NFIA MPST TIMM29 USP7 ELOA RGS16 KHNYN LRRC59 BCL2L2 RAB1B PSMD12 TMEM123 POU4F1 THG1L TNPO3 DDX42 MRM2 TIMM13 P4HB LMNB2 VEZT PAPOLA RNPEPL1 TMEM203 EI24 U2AF2 ZNF146 DNAJC9 ZNF787 FEN1 PHF23 KDM2B JTB ARHGDIA ZNF875 CDC34 UBE2E1 LARP1 PGAM5 QRICH1 MAP2K6 SPINT2 SRPK1 WDR11 TEAD4 NCLN TNFAIP8 KLF9 ATP2B1 EZR LRRC58 OSBP YDJC LRRC8E MRRF HOXA10 NSD2 RPL5 EID2 PITHD1 RRS1 MID1IP1 LDHB VHL TXNDC12 NFATC2IP NR2F1 RBM12 SLC7A1 TRIM4 NDRG1 PPP4R3A IVNS1ABP CDK16 WNK1 EGLN2 H3-3B RPL15 SDHAF1 GMNN DBNDD2 PNMA1 GGA2 UBE2D2 SLC1A5 FAM32A ISOC1 TLCD5 RBAK ERH THUMPD2 EEF2 VPS26A MAP2K7 CIAO1 NUMBL ZNF24 HNRNPA2B1 GTPBP2 SMAD3 NAA50 ECSIT MRPL38 P2RY11 LAMTOR4 NRARP RPP14 DNAJB1 TAF5L PTMA RANGAP1 CDT1 DAP SUPT4H1 ARL5B TSC22D1 MTDH NOLC1 INAFM2 CDC42SE1 ZNF576 TARDBP RSL24D1 MCM2 RAD54L2 TSLIG3A CBX2 ASNS LAMTOR2 ATN1 MRPL27 CNBP DYNLL2 SRSF2 COQ4 ARIH2 HOXD13 NUCKS1 RALB SOX2 FTL MRPS21 NAT9 MRPL12 TRA2B ZNF593 B4GAT1 MRPS7 RIMOC1 BCOR UQCRFS1 ARID1A ZBTB21 PPM1F KDM5C SIVA1 GTF2A2 TSPAN17 SRSF8 SYMPK GPR27 CDC25A DCTPP1 GLUL SEC63 RNF220 RPS19BP1 HSDL1 RAC1 DDX3X AKT2 SZRD1 WAC CTNNA1 BIRC5 GJC1 LMNB1 SMARCC2 MED10 DAZAP1 POMT1 PYCR2 MEPCE SP9 PA2G4 EIF3I E2F1 BMP7 TOMM20 PAFAH1B1 CPSF7 SRSF4 PIP4K2A ATP5MC3 ETV3 LSM1 CDK1 TBL1X MRPS34 ISOC2 KCTD15 WDR4 UBAC2 SDF2L1 H2AZ1 IFNAR1 CCDC85B USP5 PMAIP1 DRG1 LAMTOR1 MRPS2 SF1 MYC PRPF19 SLC22A23 ARPC2 H2AX ACVR1B SNRPB2 METRN PIM3 MLEC UQCRQ PEBP1 SENP2 ADO AMMECR1L PURB JPT2 CCN1 SGSM3 ZBTB6 UBP1 BCCIP MCM3 RCC1 DEK KCTD12 ALYREF EMC4 STC2 DLD CCT6A MRPL55 MED28 SNAP47 NUMB MAT2A RHOV MBD3 TLE3 H2AC6 RPL36 JPH1 IMP4 MTRFR RNF4 POMGNT2 TMED3 PTPA JUN DCAF7 LARP4 EHD4 LTAP1 HNRNPA0 ADAMTS1 ASCC1 CTNNB1 EEF1A1 MRPL34

Column: 41467_2024_54000_MOESM10_ESM.xlsx-YTHDF1-Unnamed_7
Genes (411): ATP5F1E DCTPP1 P4HB DDX6 CCDC107 POGLUT1 EMSY MAGEF1 CDV3 CCDC85B BSG YARS1 KHNYN AUP1 PEBP1 TSR1 ZNF48 FJX1 AK2 PKM SLC22A23 GNB1 PSMD12 MED26 MCRIP2 POMGNT2 POGZ TAOK2 KDM2B FAM168B BIRC5 SDHAF2 STC2 CBX2 SRP19 LARP4 JTB PTMA MCM2 PHF23 SEMA4C PDXK THEM6 DOHH MRTO4 YDJC HDGF BOD1 DBI ZNF503 LDHB KCTD15 NAT9 DAZAP1 WDR45B MANBAL ISG20L2 H3C2 TCF3 MRPL34 RPS29 UBE2I AKT2 SLC20A1 SH3PXD2A EID2 POGK KHSRP ATXN7L3B FEN1 USP7 NUCLEOLIN H2AC13 H2BC13 ADPGK IER5 KAT6A ARPC5L ANAPC11 ARHGEF12 ZWINT DNAJC9 FAM20B PRKRIP1 RNPS1 HOXD13 RPL5 SZRD1 TRUB2 ZNF74 IREB2 MAD2L1 ASNS H2AZ1 PLCB3 ATAD1 GJC1 HNRNPA0 SMAD3 BTBD6 PPAN MORF4L2 TIMM13 TRA2B SRSF4 BAZ1B SMARCC2 SFXN4 TOMM20 EI24 TMEM222 SOX4 CHD8 CDR2L YKT6 FKBP4 MCM3 VTI1B NUFIP2 EIF4G1 ATP2B1 BTBD1 RPP14 PHGDH RPL13A QRICH1 DHCR24 BAG3 PPP2R2A ARPC2 TMED3 THUMPD2 HOXC9 ALKBH5 UCK1 MYC PSMD8 HILPDA NR2F1 EN2 EXOSC6 FRAT2 GFOD2 RAB35 SDHAF1 ZMYND19 FSCN1 LSM1 SREK1 COQ4 ATF4 COX5A EIF4G2 EEF2 ASCC1 GLO1 KDM5C TNPO3 DDIT4 BBC3 JUN DFFA ILF3 RPS6KB1 MRM2 UTP15 ELAVL1 MRPL27 RAC1 KCTD5 RFC3 ZNF217 ARIH2 RALY FKBP5 ATXN7L3 WDR11 LARP1 NKAPD1 DYNC1H1 PDCD4 PINK1 DBNDD2 MCL1 SF3B3 DRG1 LAMTOR4 TAF5L WDR4 SOS1 IMP4 LSM7 TSC22D3 ZNF787 MESD NADSYN1 SACK1G GMNN RPS19BP1 CSTF2T CHCHD2 KLF9 UBE2Z GAS1 YIPF2 CAND2 RAC3 HS6ST1 PYCR2 FTL SIVA1 PNMA1 MTDH MSL1 PGAM5 HOXA10 TMED9 TBL1X RAP2B TRMT61A RPL13 CTNNB1 FBXL19 VPS26A ARHGDIA MAGOH TMEM203 CELF1 MID1IP1 VEZT TMEM250 MSL2 GTPBP2 ERH METTL16 TATDN2 UBP1 SEPTIN2 ISOC2 RLF AIRIM TMEM123 PRPF19 NUDT2 GGA2 EDARADD POP7 C19orf81 RPL15 MRPL55 PIP4K2A AMMECR1L CSTB OAZ1 ITPKC CPSF7 U2AF2 NR2F6 THG1L LAMTOR2 SF1 SRSF2 PLEC RPL36 NUCKS1 C14orf132 ECSIT C1orf216 POFUT1 MYLIP LHFPL2 CNBP ZNF593 MAPKAPK2 STARD7 MLEC TLE3 MTRFR MAZ TOB2 ANKLE2 LUC7L2 CALM3 PAFAH1B1 VAV1 CDK9 CHMP4B KPNA4 TGIF2 GPATCH4 RNF4 JPT2 HNRNPK NCLN VHL PHF5A DAP SFXN1 TLCD5 MRFAP1 CDC34 SDF2L1 AASDHPPT H2AC6 LUC7L3 DHX38 ALYREF GPKOW USP5 PABPN1 BRD4 HNRNPA2B1 ARF6 RECQL4 ELOA PVR EIF4B TIMM29 SEC11A NEO1 DYNLL2 ARID1A WAC ZFP36L2 CCN1 CDK1 MCM7 PA2G4 TFAM GSR ZNF768 PPP4R3A DDX3X DLD POLR3D EIF3F CIAO1 PPIF NRARP SEM1 NIPSNAP2 MED28 H2AX PAPOLA LRRC59 PHF13 SEC61G HSPD1 GPR27 PMAIP1 LMO4 MARCKS EIF3I SNRPB TSPAN17 UQCRQ ZNF146 ZC3H4 RCC1 ETF1 CCT7 UBE2J2 ZNF205 RRP1 H4C2 AMOTL1 CCT6A HIRA HES4 MRPS34 TIMM10B TMEM259 SENP3 PITHD1 KCTD12 MPST CDKN1B SNU13 SUPT4H1 SLC1A5 ARPC1B BCORL1 EIF4EBP1 TNFAIP8 EZR ZNF703 IRAK1 MEPCE LMTK2 TRIM4 RNF19B MBD3 RILPL1 NUP43 PEA15 CALM2 SNRPB2 RBM10 TARDBP DAPK3 RPL18 RANGAP1 CCNY EGLN2 BTG1 NUMBL NPM3 UQCRH RRP1B SERPINH1 LAMTOR1
